Source: Rummagene, which extracts columns of genes from supplementary tables. Genes are given as human symbols even where the study used another organism, and not in the table's order.

Genes (413): A2M, ABCB1, ABCC9, ABCF2, ACAN, ACTC1, ACTL7A, ADA2, ADAM12, ADAM20, ADAM22, ADAM23, ADAM28, ADAM8, ADAMTS8, ADARB1, ADARB2, ADGB, ADGRG6, AKAP1, AKR1C4, ALB, ALOX5, AMIGO2, ANGPT2, ANKMY1, ANKRD2, ANKRD53, ANO1, ANTXR1, APOA2, AQP9, ARHGAP28, ASB4, ASCL1, ASGR1, ASMT, ASPH, ASTN1, ATF7IP2, ATP13A2, ATP2B2, ATP8A1, ATXN2L, AVP, AVPR1A, BAALC, BCAM, BDNF, BHLHE41, BIK, C1QTNF3, CALB2, CALCA, CALCB, CAMK2B, CAPN6, CARTPT, CCDC70, CCDC81, CCN4, CCRL2, CD24, CD3D, CD44, CD96, CDA, CDH1, CDKN1C, CEACAM1, CEBPE, CELF3, CENPF, CEP152, CFAP46, CH25H, CHI3L1, CHRNB2, CLCN4, CLU, CLXN, CNKSR2, CNN1, CNTN6, COL10A1, COL14A1, CP, CPA1, CRCT1, CRHBP, CRYBA1, CSRP2, CST1, CSTA, CWH43, CXCL11, CXCR4, CYP2C19, CYP2C9, CYP2W1, CYP3A43, CYP3A5, DACT1, DDX43, DEPTOR, DES, DKK3, DLGAP1, DMP1, DMPK, DNAH3, DNPEP, DR1, DTNA, DTX3, DYNC1I1, EDA, EDN3, EDRF1, EGR2, ELMO3, EMILIN2, EML3, ENPP3, ENPP4, EPHA1, EPHA3, EPO, ERAP1, ERC2, F11R, FCMR, FCN2, FGF13, FGF7, FGFR2, FOS, FOXD1, FOXO1, FTCD, FUT6, GAP43, GATA6, GCG, GDPD5, GFM1, GFRA2, GIPC2, GIPR, GKN1, GLP1R, GNG13, GPC4, GPM6B, GPR171, GREB1, GRK4, GUCY1B1, H3C2, HAAO, HAPLN1, HAS1, HEY1, HIF3A, HOXA11, HOXB2, HOXB5, HOXB6, HOXB7, HOXB9, HOXC10, HOXC4, HOXC5, HOXC6, HOXC8, HPGD, HPX, HS3ST1, HSPA1L, HSPA2, HSPB8, HTR2A, IFNB1, IGF1, IKZF1, IL1B, IL2RA, IL7, IMPG1, INHBA, INHBE, INSM1, IRF5, ITGA1, ITGA2B, ITGB3, KCNH6, KCNJ8, KCNK1, KCNK13, KCNQ4, KCNV2, KIF26B, KLK15, KLRC4, KMT2B, KRT31, KRT7, KRT81, LBH, LEF1, LILRA4, LILRA5, LIPF, LRP12, LSAMP, LYL1, MAB21L2, MAPRE2, MATK, MBNL1, MBOAT7, MCF2, MEF2C, MEX3D, MGP, MMP10, MMP20, MMP3, MOGAT2, MPL, MPPED2, MS4A4A, MTA2, MTNAP1, MTNR1B, MYBPH, N4BP2L1, NABP1, NCAM1, NDUFB7, NEBL, NKX2-1, NMRK2, NOX1, NOX3, NR1I2, NRG1, NRN1, NRP2, NRXN3, NUP54, OGT, P2RY13, P2RY14, PALLD, PAPOLG, PARD6B, PAX1, PAX2, PBOV1, PCSK1, PDE1A, PDE4D, PDE6B, PDGFA, PDGFB, PDLIM3, PDX1, PEG3, PHAF1, PHF20L1, PHF24, PIAS4, PIGO, PLA2G2A, PLEKHG3, PLEKHH3, PLEKHM1, PLN, PLPP1, PLXNB3, PNOC, POLM, POU2F3, POU3F2, POU4F1, PPP2R1B, PRELID3A, PRM2, PRRG2, PRX, PSMD5, PTHLH, PTMS, PTPN1, PTPRB, PTPRD, RAB26, RALGPS1, RAPGEF3, RARG, RARRES2, RBM17, RBM47, RBM5, RCAN1, REPS1, RETREG1, RFX3, RGS5, RGS9, RHBDD3, RHO, RHOBTB1, RNF128, RNF6, ROR2, RPL35A, RPL3L, RYR2, S1PR1, SCEL, SCG5, SCGB1D2, SCGB2A2, SCIN, SCN5A, SEMA3G, SEMA6C, SERHL2, SERPINB7, SEZ6L2, SH2D3A, SIGLEC6, SIGLEC8, SIRPA, SKAP2, SLC15A2, SLC1A3, SLC2A11, SLC39A2, SLC44A1, SLC4A4, SLC66A3, SLC6A16, SLC6A2, SLCO5A1, SNAPC5, SOCS1, SOCS7, SORBS1, SORBS2, SOS2, SOX9, SPINT3, SPON1, SPP1, SST, SSTR1, SSX2B, ST8SIA3, STMN2, SULT1C2, SYNPO2L, TAS2R13, TBX1, TEKT2, TENM3, TEX12, TFF1, TGFB2, TLR8, TMEM176A, TMPRSS5, TNFAIP2, TNFRSF21, TNFSF10, TNP2, TNS1, TOX3, TP73, TPD52, TRPC3, TRPM3, TRPV2, TSC22D2, TSPAN13, TTC22, TTC9, UGT2B4, UGT8, UNC5C, UNC93A, UPK1B, UST, VCX2, VEZT, VNN1, VPS50, VRTN, VSNL1, WNT2, WNT6, WNT7A, XRCC3, YY1, ZBP1, ZBTB20, ZMYND8, ZNF141, ZNF335, ZNF609
Column: 13046_2022_2513_MOESM5_ESM.xlsx-Dataset_2-Unnamed_6
Caption: TargetScan, picTar, RNA22, miRDB, and miRWalk. The intersections were retrieved by starBase V2.0, and 4**9**  Additional file 5: Supplementary Table 9. List of the downregulated differentially expressed genes from DEGs in angiofibroma(AF) of TSC patients vs. normal skin. All genes were identified with FDR-adjusted p-value < 0.05 and absolute value of log2(FC) > 1

Paper: PMC9552455
